Paper: PMC12401916
Gene lists read by software from the paper's tables and supplementary files (Rummagene). Names were converted to human gene symbols, whatever the organism studied; row order is not kept.

Column: Table1.xlsx-Sheet1-Unnamed_0
Genes (153): ABCB8, ABCF2, ADAR, AIF1, ALDH2, ANAPC1, AP1G2, AP1S2, APLP2, ARHGAP15, ARV1, ASPM, ATP8A1, ATPAF1, BOLA3, BUD31, C5AR1, CAMK1D, CCR1, CCZ1B, CD14, CD302, CD36, CDK7, CENPF, CIAO2A, CLEC12A, CLEC7A, CLK1, CNTLN, CORO1C, COX15, CPVL, CST3, CSTA, CTNNBL1, CXCR4, DHFR, DHX38, DHX9, DMXL2, DUSP6, ELOB, FA2H, FAM234A, FCER1G, FCGR2A, FCN1, FGL2, FPR1, FTSJ3, FXYD1, FYB1, GADD45A, GAS7, GFM1, GGCT, GOLGA8A, GOPC, GPR18, GPR85, GREM1, GRINA, H1-4, H4C3, HBEGF, HDDC3, HLA-DQA2, HMGB3, HTT, IFI6, IFT57, IGSF6, ITGA4, KCTD12, KLF4, LGALS3, LILRB2, LILRB4, LST1, MAP4K1, MBD5, METTL9, MS4A6A, MYADM, MYO1G, MYOF, MYOM2, NACC1, NPC2, NT5C3A, NTMT1, OTUB1, PDS5B, PILRA, PLBD1, PLXDC2, POC1B, PPT1, PSMC1, QRSL1, RAD9A, RANBP6, RARA, RHEX, RICTOR, RNASE6, RNF130, RNF6, RNPS1, RPL26, RPL36A, RPS10, RPS26, RPS6KA5, S100A10, S100A11, S100A8, S100A9, SCAF8, SDCBP, SENP1, SERPINA1, SLC25A40, SNRNP200, SNX29, SPECC1, SRP9, STAT1, STEEP1, STMN1, STMP1, SYNRG, TIMM9, TLR2, TMEM176A, TMEM176B, TNFAIP2, TRIM5, TRIQK, TYROBP, UBAP1, UBE2G1, UBE2S, USP1, USP39, VCAN, WBP4, XRCC6, YBX3, ZBTB32, ZNF385A, ZNF431

Column: Table3.xlsx-Sheet1-Unnamed_0
Genes (46): BCL11A, CEBPA, CEBPB, CEBPD, DDIT3, ELF2, ELF4, FLI1, FOS, FOSB, FOSL2, FOXP2, HDAC2, IRF5, IRF8, JUN, KLF13, KLF15, KLF4, MAFB, MEF2D, MXI1, MYPOP, NFE2, NHLH1, NR2C1, NR2C2, PKNOX1, RARA, REST, RFX5, RUNX2, RXRA, SNAI3, SPI1, STAT1, STAT2, STAT5A, TAF1, TCF24, TFE3, TP53, USF2, ZNF385A, ZNF580, ZNF76
